Paper: PMC10784679
Source: Rummagene, which extracts columns of genes from supplementary tables. Genes are given as human symbols even where the study used another organism, and not in the table's order.

Column: mmc1.docx-0-Gene_Symbol
Caption: Supplementary Tables and Figures
Genes (8): GLI3, PTRH1, FANCM, CABP1, PCLO, NCAPD3, CEP295, KMT2C
